Source: Rummagene, which extracts columns of genes from supplementary tables. Genes are given as human symbols even where the study used another organism, and not in the table's order.

Genes (12): ALPL, BGLAP, CD14, CD163, CD209, CD68, CD86, NGFR, PTPRC, RUNX2, SPP1, TFRC
Column: v1.xml-Table_1-Target_Gene

Paper: PMC13510259
